Gene lists read by software from the paper's tables and supplementary files (Rummagene). Names were converted to human gene symbols, whatever the organism studied; row order is not kept.

Genes (14): PRPH, AIFM1, SPP2, STX7, ITGB6, CHRDL1, GREM1, CTH, PDPN, VEGFC, SEMA6A, THBS1, BMP7, TRIB1
Column: 12920_2014_Article_75.nxml--Unnamed_0
Caption: and ten (INSCO) genes were found to be highly expressed in human kidney (Table **4**)  Top candidate marker genes for prediction of creatinine at follow upTHBS1TRIB1NCF1CSEMA6APDPNSPP2ITGB6GREM1BMP7AIFM1CTHPRPHSTX7VEGFCCHRDL1

Paper: PMC4301948
